Paper: PMC11098350
Gene lists read by software from the paper's tables and supplementary files (Rummagene). Names were converted to human gene symbols, whatever the organism studied; row order is not kept.

Column: pone.0301341.s004.xlsx-TMJ-OA_symbol_001_only_diffDEGs-Table_S2_The_549_DE-MTGs_in_TMJ-OA_human_synovial_membrane
Genes (543): PERM1 RHBDF2 RBM47 FBXO32 HLA-DPB1 FN1 CTSB LCK MRPS30 THEMIS2 PTPRCAP ZBTB8A TBC1D10C NUAK1 FIBIN PTPRC H1-3 LRATD2 VAV1 ATP2A2 SLC11A1 ZNF772 RASGRP1 NOA1 LGALS9 CD6 ADGRL3 LDB3 SNRNP48 PPP2R3A ABHD14A SELPLG TNNI1 RIMOC1 SDC3 CD74 FCGR2B AIF1 FILIP1 DEF6 KLHL6 CCL18 MYL3 NEB CYBB LMOD1 CDC45 ZNF365 SATB2 ENO3 FXR1 ATP2A1 PDIA4 NRAP ENG SMYD1 IRF4 CST7 CCL4 APOE LRRC17 DAPP1 FPR1 CD4 FABP3 PPP1CA DDI2 ADIPOQ TIGIT MSRB1 TIPE2 KLHL31 AMOTL1 GRN PGAM2 QSOX1 TF HLA-C KLHL41 SIRPB2 CHI3L1 SAA2 SVEP1 NCF1 PIK3AP1 SERPINA1 SRL ADA2 CSF2RB CKM TPM2 ENO1 LGMN ZNF354C MYL4 TUBA8 MYBPC2 CSF1R C1QB TMOD1 CXCL9 KBTBD3 TGM2 SAC3D1 CD36 AOC1 PCED1B FYB1 IKZF3 PLEK SLC35B3 HRC TMSB10 DTNA RYR1 HSDL1 CD5 CFAP36 CXCL1 DOK3 STAC3 MYH2 HDAC2 H2BC13 CRYAB JPH1 PSAP SYPL2 PTPRE CD7 PYGM F13A1 CASQ1 TNFRSF1A RPL3L POSTN ANXA4 TENT5C CADM3 ACADM MYH8 RHOH EDNRA BLM MYLK2 SH3BGRL2 TYROBP PDPN HSPB7 ADGRB3 NRN1 PLCL1 CRIP1 PPP1R3C MYF6 PAIP2B TNFAIP6 MMP2 VSIG4 FXYD5 GZMB PYGO1 RBFOX1 SMAP2 AGL SLC25A4 AIM2 CNPY3 SPOCK2 QTGAL TYMP ALDH5A1 RAB10 PRRX1 CKAP4 IL1RN PLTP LAT2 CLSTN2 ADPRHL1 ISM1 TBX3 RAC2 PREX1 PARVG RBM41 TBC1D12 MMP3 MMP1 RNF213 EFHD2 MYOM3 FBN1 IL10RA BBS12 CD8A TIMP1 TMEM176B AKT3 RPL7 NMRK2 CACNA1S LCP2 HMOX1 LYZ RASSF4 LILRB4 ALOX5 PRKAA2 SACS FAT3 CXCL13 PSMB10 COTL1 HACD1 TMEM38A PLEKHO2 ITK SLN TAPBP PMM1 FOLR2 PGRMC2 HLA-B TRIM55 TNNT1 PPP2R1B NEXN SREK1IP1 IFITM3 TUBA1B ITGB2 CTSS HSPB3 RSPO3 C10orf71 XBP1 MZB1 TMEM182 ANKRD23 EZR EML2 WBP1L OMD FITM1 TTN ESRRG HPSE ENDOD1 SH2D2A MYO1G TCAP PDK4 ANKRD1 CAVIN4 SLC2A4 HLA-DMA MSRB3 MYH7 MRAP2 HCST TRAPPC14 LRRC70 RYR3 MOB3A PAEP CD163 OAZ1 TNNC1 MYH1 EIF3E NOD2 HEMK2 TNNI2 CKMT2 DBNL PEBP4 TOX BBOF1 LRCH4 RAB37 ZNF385A CALML6 COMT MYL5 MICB NR1D2 CR1 LAG3 LMOD2 COL6A6 PYCARD PSTPIP1 SVIL APBB1IP SEPTIN6 C16orf54 MS4A4A ARPC1B CFL2 CASQ2 CHRNA1 MAN2B2 CCR5 EEF1A2 HLA-DPA1 CXCL16 SH3BP1 CCL5 ASB11 TMEM67 SYNPO2L TOMM70 GBP5 CCL21 HDX FTL MYL11 ACTA1 DCAF6 CMYA5 LAIR1 GPRASP1 HLA-DRB5 PDE1A CTSL ARHGDIB CAMK2A JCHAIN RBM24 STAB1 MYOZ2 ZNF491 MB ZWINT SOCS6 PKIA KIAA0408 TPM3 ITGAM NUFIP1 XIRP2 FSD2 COX18 H2AC13 RALY PPP1R21 TNNC2 ANKRD44 BAK1 GRINA FCGR1A PNCK ABLIM2 MAFB HLA-DRA ZAP70 ERBB4 GNAI1 MYBL2 NDRG2 PPP1R3A FBXO42 SPMIP4 SYPL1 SH3BGR PLN MYL2 PDLIM3 KITLG MYL1 SARAF MMP16 HLA-DQA2 LAPTM5 TMOD4 CSRP3 MYOZ1 KIAA1671 MYOT USP54 CHI3L2 IFI6 IL21R LCP1 APOL3 C1R CIAO3 ATP1B4 H2BC9 AMPD1 SH3BGRL3 SOD2 FTH1 WDFY4 LYVE1 TNC ITGB7 RRBP1 CD101 CD3D APOBEC3G TXLNB PFN1 SMR3B AMOT SMPX SLCO2B1 DES CCR2 SIGLEC1 XIRP1 COXFA4L2 PERP ACTN2 PADI2 CEP126 MYH6 CEP70 UNC45B LRRC39 IL17RA NEK6 ACOT7 CTNNAL1 H3C11 LGALS3BP TNNT3 ALPK2 BATF SYK IFI30 MAP3K20 CORO1A PEBP1 CD68 GPD1 HLA-A BRWD1 GZMK HLA-DOA RUNX3 SGCG CTSD SIRPA CA3 CFB GLUL CCDC106 BTN3A2 MEI1 RPS26 MYLK3 BORCS7 FGD3 IL2RB MYOM1 PM20D2 FBXO40 C1QC MYBPC1 SASH3 CHST11 GRAP2 SEPTIN1 FCGR3A ZNF382 LILRB3 LBP FCMR DPP7 DMD CTSH RPL34 SIGLEC10 EPM2AIP1 SIRT6 DSG2 S100A9 HJV CFAP20 NCF4 NIPSNAP2 BIVM TREM1 FPR2 RARRES1 CAPN3 MYPN LIMD2 ATP1A2 ARSA C1QA SLAMF8 TSPYL5 UBD CAP2 ANKRD2 LRRC25 ST6GALNAC4 IGSF22 WAS SCD VKORC1L1 ASB5 CYTIP OSCAR TP63 SCIMP TNF WASL SYNC TLR2 CIMAP1B CARD19 CMKLR1 CD79A EIF2AK3 GZMA ZNF770 TNFAIP3 IL2RG DHRS7C OSBPL6 PSD4 TET1 SLC45A4 XPNPEP1 ZYX LMOD3 CD209 SIX4 EBF3 AKNA BAG2 CTSZ SNX17 TSHR EDN1 IL27RA FHL1 TRDN CXCR6

Column: pone.0301341.s005.xlsx-Sheet_1-Table_S3-20_DE-MTGs_identified_by_overlapping_were_selected
Genes (521): CCL18 BAG2 HLA-C PNCK CAMK2A MAN2B2 FABP3 CXCR6 LAT2 PARVG OMD PDIA4 BORCS7 PRRX1 MMP1 NIPSNAP2 PYCARD RARRES1 F13A1 TMEM67 PAIP2B FXR1 SATB2 SLC45A4 SLC25A4 NEB TET1 RBM41 CTSL VSIG4 TIGIT CD3D RAB10 TNC H2AC13 RAB37 JPH1 XIRP1 CCL21 CASQ2 MRAP2 NDRG2 RBFOX1 SH3BGRL3 HACD1 FCMR IL2RB LYVE1 LCP2 CD209 TBC1D10C ENG PPP1R21 PYGO1 DCAF6 THEMIS2 HLA-DQA2 ERBB4 HRC TP63 TF CD68 TMEM38A LMOD1 H1-3 MB LILRB3 GZMB MYH7 RUNX3 TPM2 FILIP1 ASB11 LBP TNNC1 MYOZ2 CTSH ZWINT LRRC25 NRAP LDB3 PLTP MSRB3 MEI1 SLAMF8 POSTN COXFA4L2 LRRC17 CLSTN2 ZNF354C TLR2 MYBPC1 CTNNAL1 DEF6 FCGR3A MYLK3 AKNA RIMOC1 CCDC106 CXCL1 MYH6 RASGRP1 NOD2 ARPC1B PCED1B BRWD1 BLM SRL HSPB7 MYOM3 IL21R CAP2 VKORC1L1 CEP70 CD7 LCK IL10RA PPP2R3A FITM1 DMD LAIR1 TIPE2 IL27RA TNNI1 PGAM2 HLA-DRA ZAP70 MMP3 LRCH4 QSOX1 RPS26 CCR5 ZBTB8A CD5 CACNA1S SH3BGRL2 FN1 GRINA ITK CMYA5 HLA-B TRAPPC14 COX18 RPL34 MYL3 CHI3L2 NOA1 SLC11A1 LGALS3BP MAFB DPP7 HDX MRPS30 CRYAB AIF1 ASB5 LIMD2 PLEKHO2 TUBA8 C1QC MAP3K20 NMRK2 NR1D2 BIVM TUBA1B CAVIN4 SNX17 CIMAP1B PSD4 WBP1L PPP1CA AKT3 TNNI2 FHL1 ADA2 HPSE TAPBP CXCL13 FTL CAPN3 SIRPB2 MYO1G SPMIP4 DOK3 CCL4 PERP MYL4 TMOD4 ABLIM2 SERPINA1 STAB1 HDAC2 HLA-DPB1 CIAO3 SH3BP1 KIAA1671 ADGRB3 SVEP1 TYROBP STAC3 H3C11 SYPL2 CKAP4 FPR1 ENO3 FBXO42 SREK1IP1 MYF6 ZNF770 PTPRC CFL2 CXCL9 GZMA MYBPC2 RASSF4 ADGRL3 FOLR2 SAC3D1 ANKRD23 IL17RA CASQ1 PRKAA2 NEXN MZB1 XBP1 TMSB10 RNF213 SDC3 FYB1 OSBPL6 EIF3E FBN1 HSPB3 COTL1 SMR3B LGMN ANXA4 CTSB GNAI1 DHRS7C PDLIM3 PDPN PM20D2 RHBDF2 DBNL LRRC70 ATP2A1 IL1RN XPNPEP1 CD36 FBXO32 ANKRD1 COL6A6 ZNF382 ABHD14A CCL5 TNFAIP6 SCIMP LILRB4 NCF4 SAA2 FCGR1A SACS MYL11 CYBB CSF1R MOB3A HLA-DPA1 TENT5C PGRMC2 TBC1D12 C1QB FGD3 SLC35B3 ZNF772 SLC2A4 IRF4 PSAP EFHD2 WAS FPR2 APOL3 TPM3 PIK3AP1 CARD19 RBM47 S100A9 ATP2A2 CTSS TSPYL5 MYOM1 MYL2 IFI6 APBB1IP PTPRCAP RYR1 CADM3 CFAP20 FSD2 TOX CD4 SH2D2A PEBP1 C1QA BAK1 RSPO3 MS4A4A ENO1 WASL BTN3A2 MYBL2 GPRASP1 MYL1 SYNC LMOD3 DTNA MSRB1 EPM2AIP1 CRIP1 GBP5 PPP2R1B SLCO2B1 KBTBD3 ST6GALNAC4 CSF2RB C16orf54 SVIL CD74 TOMM70 EDN1 NRN1 CD8A HLA-DMA HJV LAPTM5 PREX1 H2BC9 PFN1 RALY AIM2 LGALS9 HSDL1 OSCAR KLHL31 GRN OAZ1 CD101 SIGLEC10 LRATD2 CD6 KLHL41 APOBEC3G TRDN MMP2 NUFIP1 FXYD5 TMOD1 RHOH SIGLEC1 TIMP1 DDI2 UNC45B SGCG H2BC13 BBOF1 ISM1 SELPLG CHI3L1 TMEM182 GZMK EDNRA HLA-DOA EEF1A2 PSTPIP1 CNPY3 USP54 PPP1R3C TTN TBX3 SNRNP48 SIRPA BBS12 RPL3L ATP1A2 SIX4 EML2 CSRP3 CTSD ZYX KLHL6 LMOD2 MYH8 XIRP2 EBF3 ACTA1 ZNF365 ALPK2 SH3BGR TNNT1 DSG2 PLN LRRC39 MYLK2 PTPRE HLA-A ATP1B4 TNNC2 CR1 SCD LAG3 NEK6 IKZF3 UBD ACTN2 DES TNNT3 PSMB10 C1R FBXO40 SMPX CD79A TXLNB CDC45 PPP1R3A IFI30 CEP126 ZNF491 SLN NUAK1 IL2RG SYNPO2L AMOTL1 KIAA0408 MMP16 TNFAIP3 TREM1 IGSF22 PKIA BATF MYH2 NCF1 TSHR SASH3 GRAP2 C10orf71 HEMK2 PADI2 RRBP1 SMYD1 PDK4 TGM2 CD163 CCR2 EIF2AK3 MYPN PERM1 MYOT CST7 ANKRD44 FAT3 CORO1A MYOZ1 PLEK SOCS6 ITGB7 TMEM176B FCGR2B VAV1 IFITM3 CYTIP CMKLR1 LYZ QTGAL HLA-DRB5 MYH1 ESRRG ITGB2 SIRT6 ARHGDIB SMAP2 TCAP ANKRD2 ACOT7 PEBP4 ITGAM LCP1 ADIPOQ CXCL16 CTSZ SYK PAEP JCHAIN ZNF385A CALML6 TRIM55 ADPRHL1 RPL7 AMOT CHRNA1 SYPL1 PLCL1 HCST FIBIN EZR CFAP36 TNFRSF1A WDFY4 CFB APOE MYL5 KITLG RAC2 MICB TNF SOD2 RBM24 SPOCK2 DAPP1 SARAF ENDOD1 RYR3

Column: pone.0301341.s005.xlsx-Sheet_1-Unnamed_1
Genes (919): ACYP1 PHGDH ALDH3B1 SPHK1 CYP2A6 PTGES CERK CRLS1 UAP1 DGKD CYP2A13 CES2 UROD PAFAH1B1 AOC2 ENOPH1 CYB5R3 CPT2 INPP4B MTMR6 SPHK2 SGPP1 MTHFD2L BAAT ENTPD1 SULT1A2 GSTM2 GALC AKR1B1 PRODH2 CKB CBR3 PCCA PHPT1 INPP4A AKR1B10 POLR2J2 PDE6A GSTP1 PLA2G2E NAGK PLA2G2A CHPT1 POLR3G HMBS SGMS2 PDE10A SARDH ACP3 CYP2S1 PLCD3 CTH GSTO2 PIK3CA UPRT IL4I1 PDE6C FMO3 GUCY1A2 ACP1 UGT1A5 NOS3 LDHC PDE8A BUD23 TH AMT UGT2B11 UMPS GLS PGS1 PMM2 OGDHL HEMK1 ASMT PLPP3 DGAT2 MAT2B AKR1C1 CA9 PFKFB3 CYP3A4 AMPD3 MAT2A UXS1 PNLIPRP2 BST1 GCK CYP4A11 ACSM4 BCO1 LYPLA2 DHRS4L2 ALDH1A1 NEU3 PIK3C3 ACER1 NME1 ACACA CA2 ETNK1 CA1 AKR1C3 PLCE1 ME2 ACY3 UGT2B4 CAD DGKB ACER3 NANP GPX2 ANPEP LCMT1 METTL6 DEGS1 ADCY10 DDC SMPD2 ECHS1 GNE APRT ADH4 NIT2 SUCLG1 HAGHL GAD1 PDE1C PFKFB4 CHKB PHOSPHO1 OCRL CA12 GPAT4 TKFC AGXT PLA2G12B CYP1B1 GNPDA1 CYP26A1 EPRS1 UGDH IMPDH2 HEXB PYGB PIP5K1A AK5 INPP5E NPR1 POLR2G ACSM2A TAT ALLC GSTZ1 ADSS1 ADCY9 COX10 GDA PTGS2 POLR1B GPAM ADPRM PLA2G4E CYP2U1 SGPP2 CYP2A7 ACADVL CKMT1B BHMT OPLAH AOC3 GLB1 ISYNA1 FMO5 TXNDC12 CMPK2 ASNS GSR HGD GSTO1 PIP4K2B MDH2 GBE1 CA8 FMO2 SUOX PDE1B GYS1 PSAT1 ACSM1 CD38 MTHFD2 CYB5R1 PKLR NME4 PLCB1 GPAT3 CYP3A7 AGPS ME3 AFMID PDE4D CP HADH POLE4 ADH1A PDE3A UROC1 RPE65 CTPS2 AMY1A GK2 UGT1A9 RDH8 POLR3B POLR2B ENPP3 CHDH POLR1H DHRS3 ODC1 POLR3GL CDS1 POLR2H IDO2 EHHADH HK2 SUCLG2 HMGCL DMGDH AANAT NPL ALOX15B ITPKB PLA2G1B ALAS1 CA5B GPX7 TPH1 RDH10 PYGL NANS ACADSB SEPHS2 POLR2D POLR1A CDA RDH5 MMAB POLD4 AGPAT4 NME3 GALT PDE6D MGST2 ADCY6 MGLL GSTM5 NADK HEXA CMAS PAFAH1B2 DHODH GLUD2 ENPP1 GSS INPP5K POLR1C AMPD2 CHKA RRM2 PIK3CD ALDOA PCYT1A GK SHMT2 PLA2G6 PPOX UGT2A1 CBR1 CDO1 PTGS1 AGMAT ADH1C ALDH7A1 IDH2 FBP2 SMPD3 IDO1 DGUOK IPMK SMPD1 B4GALT2 CYP1A1 ADCY5 ACSL6 KHK IMPA2 PGM2 PLCB3 TXNRD2 DHRS9 OAT CKMT1A CAT PRPS1L1 ALDH3B2 UGT1A6 ALDH9A1 PKM ALDH18A1 LTA4H ASS1 GPD1L UGT2B7 PIKFYVE PYCR2 SHMT1 MPST MAOB PIP4K2A ADH1B ALDH1B1 UPB1 ALAS2 POLR2C CYP3A43 ETNK2 PRODH SYNJ1 PIK3C2B ENPP2 PLCB2 IMPDH1 PTDSS1 ACAA1 ENTPD8 ACADS NME1-NME2 GLDC XDH CSAD P4HA3 PLA2G4A INPP1 GALK1 PIP5K1B INPP5B PLCD4 SPTLC2 PIP4K2C PLA2G15 PFKL CHAT INMT BDH1 AGXT2 GUK1 PCK1 GLYCTK ALDH6A1 MTAP GOT2 NMNAT1 PLD2 AMD1 MAOA CYP2C19 AMY2A NME6 NNMT ENTPD6 POLR2A DGKZ LCLAT1 AK4 ACY1 GSTA4 AHCYL2 CYP2E1 MBOAT2 PEMT PCYT1B ALDH3A1 PNPT1 TDO2 ENTPD4 PNPLA4 GMPR MIOX TYR GSTA3 MTMR1 TYRP1 UGT1A8 GLS2 LIPC GPAT2 PCK2 LDHAL6A PDE6B MTMR2 ALDOB PDHA1 SGPL1 BPNT1 UCK2 POLE3 UGT2B17 HADHA SULT1A4 ARG1 HAO1 SULT1A1 PI4KA DNMT3B LRAT FADS2 PISD KDSR PLA2G2F UGT1A10 ACSL4 PRDX6 PGD NOS1 CYP26C1 HMOX2 DGKA ACSS1 LPCAT4 NEU1 GPT2 PFKM ACHE HPRT1 AOX1 GNMT GPX3 PPAT PIK3C2G CYP2B6 ACSL1 AMDHD2 ACMSD PNPLA3 MIF NT5M UGT1A3 CS NT5C PRPS2 PLD1 ECI2 AADAT FECH CYP2J2 ACSL3 CDIPT DCTD NAT2 TREH NMNAT2 PFKP NEU2 TRDMT1 PGM3 ACP4 CYP2D6 DCT UGCG GSTT2 OTC HAO2 ACAA2 GUSB ENPP7 PTGIS MAT1A SULT1A3 MLYCD PDE7B ACSL5 MBOAT7 MTHFD1 GFUS CA14 DCK CA6 FMO4 NNT PTGDS PLCD1 CA13 GPT ACP6 GSTM1 GANC GMPR2 UGT1A7 NME5 PCCB ITPK1 POLR2J3 PDE5A CHIT1 POLD1 BLVRB POLR3D NUDT12 CYP2C8 GMPPB LYPLA1 NT5C1A SAT2 TK1 AWAT2 AKR1A1 PRPS1 UROS CA7 SMS CTPS1 PDE4A GMDS AKR1C2 ASAH1 POLR3H POLR3F UCK1 POLA1 P4HA2 GPX5 LCT NME2 DLAT HAAO MTHFD1L GAL3ST1 ALDH1A3 LPCAT3 ADH6 WARS2 CHIA UPP1 ASL ACSS3 ALOX15 CPS1 GNPNAT1 B4GALT1 DNMT3A FLAD1 ACO2 GAD2 DBH ADH7 AGPAT3 ADCY4 DTYMK KYNU ALDH4A1 INPPL1 EPHX2 GART LDHAL6B AZIN2 PDHA2 COX15 HAGH PAFAH1B3 AK2 ADSS2 CHST13 PLA2G10 ACOX3 GGT6 NME7 RRM1 SI NAGS SEPHS1 G6PC2 CYP2F1 GPX6 POLE2 AKR1C4 GUCY1B1 MTR BDH2 GALE INPP5A GUCY1A1 LDHA ABAT ALDH1A2 GSTA2 ACER2 MPI FBP1 CYP26B1 CYP2C18 GAA AGPAT2 GRHPR TPH2 L2HGDH ADK NMRK1 SCLY HAL ACP5 PLA2G5 HIBCH IDH1 ACSM3 GOT1 CYP3A5 GMPPA SPTLC1 AMY1B ALDOC MINPP1 NAMPT RDH11 APIP GCDH JMJD7-PLA2G4B CNDP1 GPX1 UGT1A1 ENTPD5 PC CANT1 PRIM1 PDE11A TRMT11 GSTM3 NT5E DGKI PRIM2 PIPOX CYP4F2 ACOT12 ENTPD2 PFKFB1 DNMT3L NT5C2 SAT1 PLPP2 ALDH3A2 PDE8B SORD PLA2G7 HYI NUDT5 AMDHD1 AK1 URAD LCMT2 ENTPD3 TK2 GNPDA2 UPP2 DNMT1 NOS2 ACAT2 AHCYL1 MGST1 GLO1 DGKG DHRS4 RFK INPP5J PAICS DGKQ PIK3C2A POLA2 NAA80 AMY1C CA5A ASAH2 GGT5 GAMT CHST12 PTDSS2 HMGCS1 PLCB4 GGT7 UGT1A4 ATIC UGT2B10 ECI1 CES1 NEU4 PLCZ1 POLR2K MBOAT1 HADHB POLR1E UGT8 CYP4F3 PTEN NT5C1B BLVRA LPL POLR2I B4GALT6 SRR ME1 PRUNE1 GSTK1 PIK3CG GCLC LIPF UGP2 CPT1C GBA1 ACO1 GNPAT NUDT2 DGKH FTCD DHDH CYP1A2 ADCY1 GLUD1 PGP POLR2J PLA2G2C ACAT1 PLPP1 GLA DPYD SULT2B1 UGT2B15 ADA CES5A POLR3C AGPAT1 CDS2 ALOX12B GUCY2D GUCY2F METTL2B LIPG LPCAT1 GPD2 DDO NUDT9 ACOX1 PFAS PSPH HDC RRM2B ALAD SDS ITPKA SMPD4 ADCY7 UCKL1 DGKE LAP3 ACADL POLD3 TYMS KMO G6PD HNMT PLA2G12A RETSAT PAPSS2 TPO POLR2E OXCT1 GFPT1 PAPSS1 PIK3CB AGK AMY2B MGAM POLR3A HK1 G6PC1 ADSL PDHB IPPK PFKFB2 DLD RDH16 TPI1 GGT1 CEL GSTA1 GMPS HCCS POLR2L GCLM PDE7A ASPA LCAT NADSYN1 LPGAT1 PNLIP GYS2 CBS PGM1 RDH12 FAH MCEE SYNJ2 ACACB UGT2A3 GSTM4 PAH UGT2B28 EPHX1 QPRT SRM ENPP6 GGCT ADCY3 FTMT LDHB PAFAH2 ADCY8 PI4KB EARS2 GPI PYCR3 PLA2G2D DEGS2 CYP4A22 PDE4B DGAT1 TBXAS1 GPX4 LDHD POLE AACS ADCY2 AK7 DUT HPD ARG2 ITPA FHIT PNMT ACSM5 ALDH2 GSTA5 DAO OGDH CPT1A PNP GATM GALK2 POLR3K TPMT PLA2G3 MTMR7 PNLIPRP1 FMO1 AHCY PDE9A ADH5 PIP5K1C PDE2A LALBA PTGES2 PLCG1 ACYP2 HMGCS2 AK3 PCYT2 LPCAT2 SULT1E1 GUCY2C DPYS SGMS1 ADO HPGDS LTC4S GBA3 FPGT NPR2 GFPT2 ALOX12 TXNRD1 ADI1 P4HA1 OXCT2 CYP2C9 NT5C3A POLR2F CMPK1 MDH1 WARS1 PDE3B POLR1D CPT1B GCAT IMPA1 RENBP POLD2 MARS2 PGM2L1 PLCG2 SUCLA2 MGST3 NAT1 HK3 NMNAT3 ACSS2 CA4 CPOX ACP2 PLA2G4B PYCR1

Column: pone.0301341.s005.xlsx-Sheet_1-Unnamed_2
Genes (20): CKM ALDH5A1 COMT PYGM CA3 GPD1 ARSA AGL PDE1A CKMT2 FTH1 ALOX5 AMPD1 AOC1 ACADM HMOX1 PMM1 TYMP CHST11 GLUL

Column: pone.0301341.s006.docx-0-ID
Genes (19): PYGM TYMP CA3 GLUL AGL CHST11 PDE1A ARSA ACADM ALDH5A1 HMOX1 PMM1 FTH1 COMT ALOX5 GPD1 AOC1 AMPD1 CKMT2
